Paper: PMC6094576
Gene lists read by software from the paper's tables and supplementary files (Rummagene). Names were converted to human gene symbols, whatever the organism studied; row order is not kept.

Column: 13075_2018_1668_MOESM1_ESM.docx-5-Gene_Nearest_gene
Caption: two cohorts were used for serum ferritin versus urate association analyses. A total of **1**  Supplemental methods, Tables S1.–S8. and Figures S1.–S3. (DOCX 578 kb)
Genes (11): ABO, HFE, SLC16A9, SLC22A11, SLC22A12, SLC2A9, SLC40A1, TEX14, TF, TFR2, TMPRSS6
